Paper: PMC6557490
Source: Rummagene, which extracts columns of genes from supplementary tables. Genes are given as human symbols even where the study used another organism, and not in the table's order.

Column: pone.0217314.s002.docx-0-Polymorphisms
Caption: **S1 Table**  Genotyping: Identity of polymorphisms, details of PCR and ASO hybridization.R, reverse, F, forward. The base substitution that distinguishes the two variants of each polymorphism is given in bold for ASO probes. dbSNP number is provided. Ancestral allele is given in bold and minor allele is underlined. The polymorphisms are presented as a change from ancestral to derived allele, unless ancestral allele is not known, when the change is given from major to minor allele. SNPs in coding region leading or not to amino-acid substitutions are indicated.(DOCX)  Click here for additional data file
Genes (9): ABCC3, CACNB2, CALML5, EPHA5, GSTT1, MTR, PCDHB10, PPARA, SLCO1B1
